Paper: PMC8317503
Gene lists read by software from the paper's tables and supplementary files (Rummagene). Names were converted to human gene symbols, whatever the organism studied; row order is not kept.

Column: fcell-09-681188.nxml--Homo_sapiens
Caption: germ cells. Transposon demethylation was repeatedly observed in the testes of piRNA pathway mutants (**Table 1**)  Components of piRNA pathway in micePIWIL2MOV10L1PLD6TDRKHPNLDC1TDRD1ASZ1MYBL1DDX4TDRD9TDRD12MAELFKBP6HSP90aa1GTSF1SPOCD1TEX15UHRF1TUT4/7PIWIL1TDRD5HENMT1YTHDC2PIWIL4
Genes (22): TDRD12 MAEL TDRD1 PIWIL4 DDX4 TEX15 ASZ1 YTHDC2 FKBP6 PIWIL2 PLD6 MOV10L1 UHRF1 TDRKH MYBL1 SPOCD1 PNLDC1 TDRD9 HENMT1 TDRD5 PIWIL1 GTSF1
